Gene lists read by software from the paper's tables and supplementary files (Rummagene). Names were converted to human gene symbols, whatever the organism studied; row order is not kept.

Genes (7): BMP2K, CMC2, LIPT2, PARVA, PDF, SMPD1, ZNF891
Column: mmc1.pdf-35-Gene
Caption: Three potentially pathogenic variants in KCTD19 were identified (Figures 1A and **S1**)  Document S1. Figures S1–S8 and Tables S1–S4

Paper: PMC10362269
